Paper: PMC6579992
Gene lists read by software from the paper's tables and supplementary files (Rummagene). Names were converted to human gene symbols, whatever the organism studied; row order is not kept.

Column: mmr-20-01-0622.nxml--Gene
Caption: the FDR value. As a consequence, the top 20 DMGs with significance were selected (**Table II**)  Top 20 DMGs between favorable and poor prognostic samplesKAT2ARASIP1RPSASERINC4SNORA29CSKHMG20BH6PDC19orf59HIST1H4IC19orf76TRUB1EEF1GMMP23BC5orf22MRPL24DIMT1LPRTN3EFNB1SLC2A4RG
Genes (19): H4C9 SLC2A4RG RASIP1 KAT2A PRTN3 SERINC4 DIMT1 H6PD C5orf22 MCEMP1 ADM5 CSK TRUB1 HMG20B MMP23B EFNB1 RPSA EEF1G MRPL24
